Paper: PMC11974455
Gene lists read by software from the paper's tables and supplementary files (Rummagene). Names were converted to human gene symbols, whatever the organism studied; row order is not kept.

Column: JCMM-29-e70509-s001.docx-1-GAPDH
Genes (7): USP15, GAPDH, USP16, USP25, BAP1, OTUD1, USP7
